Paper: PMC11988466
Source: Rummagene, which extracts columns of genes from supplementary tables. Genes are given as human symbols even where the study used another organism, and not in the table's order.

Column: ijms-26-03021.nxml-Table_3-Antibody
Genes (6): CD14, CD163, CD34, CD44, CD8A, CR2
